Paper: PMC12167029
Source: Rummagene, which extracts columns of genes from supplementary tables. Genes are given as human symbols even where the study used another organism, and not in the table's order.

Column: main.nxml-Table_1-Gene
Genes (107): ALX3 ALX4 ARID5A BARHL1 BARHL2 BARX1 BSX CRX CUX1 CUX2 DLX1 DLX2 DLX4 DMBX1 DMRT3 EMX1 EN1 ESRRG ESX1 EVX1 EVX2 FOS FOXA1 FOXD3 FOXK1 FOXK2 FOXP1 FOXP2 GBX2 GFI1 GRHL2 GSC GSC2 GSX2 HAND1 HMX1 HMX2 HMX3 HNF1A HNF1B HOXA5 HOXB2 HOXB3 HOXB5 HOXD8 IRF3 ISL2 ISX JUN LBX2 LEF1 LHX3 LHX4 LHX9 LMX1A LMX1B MAFB MAFG MEF2C MEOX1 MEOX2 MIXL1 MNX1 NEUROG1 NFYA NOBOX NR1H3 NR2E1 NRL ONECUT1 ONECUT3 OTX1 OTX2 PAX3 PAX7 PHOX2A PHOX2B PITX3 POU1F1 POU2F1 POU2F3 POU3F1 POU3F2 POU3F3 POU4F1 POU4F2 POU4F3 POU6F1 POU6F2 PROP1 PRRX1 PRRX2 RARA RAX RAX2 RORA RXRA SHOX SOX10 SOX15 TBP TCF3 UNCX VAX1 VAX2 VSX1 VSX2

Column: main.nxml-Table_2-Gene
Genes (75): ABCA8 ACSL1 ADARB2 AGR2 AK4 AKAP13 AKT1S1 ARB2A CADPS CCDC197 CDC37L1 COA6 CSTF3 CYP4F12 DCXR DDX43 DGCR2 DKKL1 DPYSL5 EIF2A EVI5 EXO1 F7 FARS2 GABRA5 GDPGP1 GPA33 GRIN2A HLA-DQB1 HNRNPUL1 IFITM2 IMMT ITGA1 KCNQ3 KLHL24 KRT8 LSM10 LSM5 LYRM4 MFAP3L MMEL1 MPHOSPH9 MYL12A MZT1 NARF NGDN NME1 NPTXR OMA1 PCK1 PCNX4 PDIA6 PHGDH PIGP PLD3 POGZ PRR18 RNASEH2A RNF215 RUVBL2 SLC6A11 SLC8A3 SMC2 STPG2 SUPV3L1 TACC3 TEX19 TIGD6 TRIM2 WNT7A ZC3H3 ZCCHC9 ZNF132 ZNF211 ZNF37A

Column: main.nxml-Table_4-Gene
Genes (30): ARB2A ARID5A COA6 CUX1 CUX2 DGCR2 ESRRG FOS FOXP1 FOXP2 GABRA5 GRIN2A IFITM2 ITGA1 JUN KLHL24 LEF1 LSM10 LSM5 MAFB MFAP3L NARF NPTXR PLD3 POGZ POU2F1 POU3F2 PRR18 PRRX1 RORA
